Gene lists read by software from the paper's tables and supplementary files (Rummagene). Names were converted to human gene symbols, whatever the organism studied; row order is not kept.

Genes (413): ACAP1 ACE2 ACTB ACTR2 ACVR2A ADAM33 ADCY5 ADIPOR2 AGT AIM2 AKT3 AMHR2 ANGPTL3 ANGPTL7 ANKRD17 APCS APOBEC3A APOBEC3B APOBEC3F APOBEC3H ARF6 ARPC4 ARPC5 ART1 ARTN ATF4 AVPR1A AXL AZI2 BAD BCL2 BECN1 BMP10 BMP5 BMPR2 BMX BTC C1QBP C5 C5AR2 CALM2 CAMK2A CASP3 CBL CCDC88A CCK CCL14 CCL19 CCL23 CCL28 CCL5 CCN1 CCR5 CD14 CD180 CD19 CD1B CD200 CD22 CD274 CD36 CD40 CD79B CD80 CD86 CD8A CDKN2A CEACAM1 CEACAM8 CER1 CHGB CLEC10A CMTM3 CMTM8 COPS5 CRCP CRLF1 CRP CSF2 CSF2RB CSK CTF1 CTSE CTSG CTSH CXCL12 CXCL2 CXCR4 CYBA CYSLTR2 DCN DEFA4 DEFA6 DEFB103A DEFB103B DEFB104A DEFB4A DEFB4B DHX33 DHX58 DHX9 DLK1 DTX4 DUSP3 DUSP6 EFTUD2 EGR1 ELAVL1 ELP2 EPGN EPS8 ERBB2 ERBIN ESR1 F11 FAM3C FCER1A FCGR2A FGF10 FGF12 FGF18 FGF23 FGF7 FGFR1 FLT1 FLT3LG FPR2 FREM1 FRS2 FSTL1 G3BP1 GALR3 GAS6 GATA3 GATA4 GCG GDF2 GDF9 GHRL GIPR GNRH1 GRAP2 GREM1 GSDMA GSDMB GSK3A HAMP HCST HLA-DMA HLA-DPB1 HLA-DRB1 HLA-F HMGB1 HNF4A HNRNPL HRH4 HSP90B1 HSPA1L HSPA8 HTR3D IAPP IFI16 IFNA1 IFNA10 IFNA21 IFNA4 IFNGR2 IFNL3 IFNLR1 IGF1 IKBKE IL11RA IL12B IL15RA IL17B IL17RE IL19 IL1RAP IL1RAPL1 IL2 IL21R IL24 IL33 IL36A IL3RA IL6ST IL9R INHBB INSIG1 INSL4 IRAK3 IRF2 IRF8 IRS2 ITGB5 ITPR2 JAK2 JCHAIN KAT2B KCNJ8 KHSRP KIR2DL4 KIR3DL1 KLRD1 KPNA1 LAT LAT2 LEFTY1 LGALS1 LGALS2 LGALS3 LGALS4 LGR5 LIMK1 LRRFIP2 LRSAM1 LTBP4 LY9 MALT1 MAP2K7 MAP3K1 MAP3K8 MAVS MC1R MCHR2 MDM2 MS4A2 MS4A8 MSR1 MSTN MTA1 MTNR1B MX1 NCF1 NCF2 NCR1 NCR2 NFATC2 NFKBIZ NFYA NKIRAS1 NKIRAS2 NLRP1 NMB NPPB NR0B1 NR1H3 NR2C2 NR2F6 NR4A3 NRAS NRG3 NRP2 NTS NUMBL OPRM1 OPTN ORMDL3 OSTN OTUB1 PAK1 PAK5 PDCD1LG2 PDGFC PDIA3 PDYN PELI1 PELI2 PF4 PIAS2 PIK3R3 PLA2G4A PLA2G6 PLAUR PLK1 PLXNB1 PML POLR2F POLR3K POMC POSTN PPARA PPARGC1B PPP3R1 PRKAR1B PRKCE PRKCQ PRKDC PROCR PROS1 PSMC1 PSMC6 PSMD13 PSMD5 PSMD6 PSPN PSTPIP1 PTAFR PTGDR PTGER4 PTGS2 PTPN11 PTPRC PURA PYY RAC3 RAET1L RARB RARRES2 RASGRP3 RCOR1 REL RELA REST RETN RFTN1 RFXAP RGS2 RNASE2 RNASEL RNF31 RPL19 RPS19 RPS27A RPS6KA3 RPS6KA4 RXFP1 S100A6 S100B S1PR1 SCAMP5 SCGB3A2 SDC3 SECTM1 SELE SEMA3C SEMA4A SEMA4G SEMA6C SERPING1 SH2D1B SHC4 SIGLEC1 SIRT2 SIVA1 SLAMF1 SLAMF6 SLAMF7 SLAMF8 SLAMF9 SMARCE1 SNAP23 SOCS2 SOCS5 SOS2 SPINK5 SPON2 SSTR5 STAT3 STAT5A STAT5B STC2 STIM1 STING1 STUB1 TAB1 TAB3 TBK1 TGFA TGFBR3 THBS1 TKFC TLR3 TLR9 TNC TNF TNFRSF10B TNFRSF13B TNFRSF19 TNFRSF4 TNFSF13 TNFSF4 TNIP1 TNK1 TNRC6A TOMM70 TPP2 TRAF3 TRAT1 TRIM21 TRIM23 TRIM55 TRIM71 TRIM9 TRPM2 TSHB TSHR TUFM TYRO3 UBE2D2 UBE2L6 UBE2N UBE2V2 UBXN1 UCN3 ULBP3 VAV3 VEGFC WDR62 WIPF2 XCR1 YES1 ZFPM1
Column: aging-12-102746-s005..docx-0-AZGP1
Caption: After removal of duplicate genes, a combined gene set that included 2103 unique genes (**Supplementary Table 9**)

Genes (410): ABI1 ACAA1 ACKR1 ACVR2B ADCY2 ADIPOQ ADRB1 ADRM1 AGR2 AHR AIP AKT1 AKT1S1 AMBN ANGPT1 ANGPTL4 ANO6 ANXA4 APLN APOH AQP3 ARAF ARPC1A ARPC3 ATF3 AVP AVPR1B BCL2A1 BCL2L1 BCL3 BID BMP15 BMP6 BPIFB3 BRD8 C4BPA C4BPB CALCOCO2 CALM3 CAMKK2 CAMP CBLB CCL15 CCL2 CCL24 CCL3 CCL7 CCN2 CCR1 CCR2 CCR6 CCRL2 CD1C CD320 CD37 CD46 CD48 CD55 CD72 CD8B CDK6 CEBPA CEBPE CFH CFL1 CFP CGA CHUK CLCF1 CLTC CMTM4 CNOT8 CNTF CNTFR CORO1A COX5B CR1 CR2 CRKL CRLF2 CSF3 CSF3R CTNNB1 CTSL CX3CL1 CXCL13 CXCL3 CXCR5 CYBB CYFIP2 DDOST DDX41 DEFA1 DEFB118 DHX36 DNM1L DOK3 DUOX1 DUOX2 DUSP1 DUSP10 E2F6 ECSIT ELF1 ELK1 ELOB ELOC EP300 EPO ERAP1 ERN1 ESR2 F12 F2R F2RL1 F2RL2 FADD FAM3D FGF13 FGF19 FGF2 FGF3 FGF8 FGFR2 FLT3 FOS FOXA2 FOXO1 FSHB FZD1 GAB2 GCGR GDF1 GDF3 GDNF GIP GLP1R GNRH2 GPR17 GREM2 GRK2 GSTP1 HAVCR2 HBEGF HCK HERC5 HFE HIF1A HLA-DMB HLA-DQA1 HLA-DRB3 HLA-G HMOX1 HNF4G HOXA9 HSP90AA1 HSPA14 HSPA2 HTR3E ICAM2 IFNA13 IFNA5 IFNB1 IFNG IFNL1 IGF1R IGF2 IL12RB1 IL13 IL17C IL17RA IL18R1 IL1A IL20 IL22RA1 IL25 IL2RA IL33R IL34 IL37 IL4R IL7 ILF3 INHBC INSL5 INSR IRAK4 IRF2BP1 IRF3 IRF4 IRF6 ISG20 ITGA3 ITGAM ITGAX ITK KCNIP4 KIR2DS1 KIR3DL2 KLK1 LEFTY2 LGALS8 LGR6 LRRK2 LTA LTB LY86 LY96 LYN LZTS1 MAP1LC3C MAP2K1 MAP3K14 MAP3K3 MAP4K2 MAPK10 MAPK9 MAPKAPK2 MC2R MDK MEFV MERTK MET MFN1 MLST8 MSRB1 MYD88 MYDGF NAMPT NCR3 NFATC3 NFKBIA NFYB NGFR NLRC3 NLRP14 NLRP3 NOD1 NODAL NPPC NR0B2 NR1H4 NR2E1 NR3C1 NR5A1 NRG4 NRIP1 NTN1 NUDT6 NUP153 OAS1 OAS2 OAS3 OGFR OSMR OTUD5 OXT P2RX7 P2RY14 PAK2 PCBP1 PDE1C PDGFD PDPK1 PELI3 PENK PF4V1 PGLYRP1 PIK3CA PIK3R4 PIN1 PLCG1 PLCG2 PLSCR1 PLXNA1 PLXNB2 PMAIP1 POLR3B POLR3D POLR3F POLR3H PPARD PPARGC1A PPP1CA PPP1CC PPP3CA PPP3R2 PPP4C PPY PQBP1 PRKAR1A PRKCSH PRMT1 PRSS3 PSMC2 PSMD1 PSMD7 PSME1 PSME3 PTGDS PTGFR PTH PTX3 PYCARD PYDC1 QRFP RACK1 RANBP9 RARG RASGEF1B RETNLB RHOA RIGI RIPK1 RIPK2 ROBO1 RPS6KB2 RSAD2 RXFP2 S1PR2 SAA1 SCAF11 SCARB1 SCG2 SCN5A SDC4 SEMA3D SEMA4B SEMA5A SEMA6D SERPINB9 SH2D1A SHC3 SIAH1 SIAH2 SIGLEC10 SIGLEC11 SIGLEC5 SIGLEC6 SIGLEC7 SIGLEC8 SIGLEC9 SLC10A2 SLC15A4 SLC2A11 SLURP1 SLX4 SMARCA4 SNCA SOCS6 SQSTM1 SREBF2 SYP TAC1 TACR1 TAX1BP1 TBKBP1 TCF4 TECPR1 TGFB1 THRA TLR5 TNFRSF10C TNFRSF11B TNFRSF13C TNFRSF1A TNFRSF6B TNFSF13B TNFSF8 TNRC6B TP53 TPSB2 TPT1 TRAF5 TRAFD1 TRIM11 TRIM22 TRIM25 TRIM37 TRIM42 TRIM5 TRIM58 TRIM6 TRIM67 TRIM7 TSC2 TSLP TUBB3 TXNIP TYK2 TYMP TYROBP UBC UBE2V1 UBE2W UBR1 UCP2 ULBP2 ULK1 UNC93B1 UTS2 VASP VAV1 VGF WAS WIPF3 WNT3A WNT9B XRCC6 ZBTB1
Column: aging-12-102746-s005..docx-0-B2M
Caption: After removal of duplicate genes, a combined gene set that included 2103 unique genes (**Supplementary Table 9**)

Genes (391): ACHE ACTG1 ACTR3 ACVRL1 ADAM10 ADARB1 ADCY3 ADCY4 ADCY6 ADCY7 ADCY9 ADM ADRB2 AHSG AIMP1 AKT2 AMELX AMFR ANGPT4 ANGPTL6 ANXA1 ANXA2 APOA1 APP AREG ARHGAP15 ATF1 ATF2 ATRIP AVPR2 AZU1 BAIAP2 BIRC2 BIRC3 BIRC5 BMP2 BMP7 BPI BPIFA1 BRAF BRK1 BTN3A1 BTN3A2 BTN3A3 C1QTNF3 C2 C3AR1 C4A CALCA CARD16 CASP1 CASP12 CASP4 CASP6 CCL1 CCL16 CCL20 CCL25 CCL3L3 CCL8 CCNT1 CCR10 CCR7 CD1D CD244 CD247 CD27 CD300A CD300E CD300LB CD300LF CD3D CD40LG CD74 CDC42 CDK1 CDK4 CFD CFI CHP2 CIITA CLEC11A CLEC5A CLU CMKLR1 CMTM5 CORT CREBBP CRHR1 CRIPTO CRK CRLF3 CSH1 CTSS CXCL1 CXCL14 CXCL5 CXCR2 CXCR6 CYLD CYTIP DDX1 DDX21 DEFA3 DKK1 E2F1 ECPAS EDIL3 EDN1 EDNRA EGFR EIF4E ELANE ELMO1 EREG ESRRA ETS1 FAS FASLG FGF14 FGF20 FGF4 FGF9 FGFR3 FLI1 FLT4 FOXA1 FOXO4 FXR1 GAL GDF10 GDF5 GH1 GHR GKN1 GLP2R GLRX GNB2 GPHA2 GPR32 GRN GZMM HDGF HFE HLA-A HLA-DOA HLA-DQA2 HLA-DRB4 HRG HSP90AB1 HSPA4 HSPBP1 HTN3 HTR3A IFIH1 IFNA14 IFNA6 IFNAR1 IFNE IGF2R IKBKB IL10 IL12RB2 IL15 IL17D IL17RB IL18RAP IL1B IL21 IL22RA2 IL26 IL2RB IL3 IL36B IL36R IL37 IL4 IL5RA IL9 IMPDH2 ING4 INHBE INSL6 IPO7 ITCH ITGAL ITGB1 ITPR1 JAM3 JUN KDR KIR2DL1 KIR2DS3 KITLG KLB KLRC1 KLRC4 LAIR1 LBP LCK LEP LHCGR LILRA2 LILRA4 LILRA5 LPCAT2 LPP LTBP1 MAFB MAP2K2 MAP2K4 MAP2K6 MAPK11 MAPK8 MARCO MASP1 MBL2 MC3R MEF2A MEF2C MIA MLNR MMP7 MMP8 MRE11 MYH2 MYO10 MYO1C NDP NFATC4 NFE2L2 NFIL3 NFKBIB NFYC NLRC5 NLRP10 NLRP11 NLRP12 NLRP13 NLRP2 NLRP4 NLRP5 NLRP7 NLRP8 NLRP9 NLRX1 NMBR NOD2 NOX4 NPY NR1D1 NR1I2 NR2E3 NR3C2 NR5A2 NRROS NRTN NXN OGN OPRD1 OTULIN OXTR PAK3 PALM3 PANX1 PARD3 PDCD1 PDE1A PDGFRA PGF PIK3C3 PIK3CB PIK3R5 PKN1 PLAU PLXNA2 PLXNB3 POLR2E POLR2H POLR2K POLR3G PPARG PPP3CB PRKACA PRKACG PRKAR2A PRKCB PRKD1 PRKRA PRL PRTN3 PSMC3 PSMD14 PSMD2 PSMD8 PSME2 PTGER1 PTH1R PTH2 PTPN6 RABEP1 RAD21 RAD23A RAET1G RB1 RHBDF2 RLN1 RNF125 ROBO2 RORA RUBCN RXRA SAMHD1 SBDS SCARF1 SCGB3A1 SCTR SEMA3E SEMA4C SEMA5B SEMA7A SENP2 SERPINE1 SH3BP2 SHC1 SIGLEC14 SIRT1 SMAD7 SOCS1 SOCS3 SORT1 SPHK1 SPP1 SRC SREBF1 SSC5D SWAP70 SYK TANK TAP1 TAPBPL TEC TEK TGFB2 THRB TIFA TIRAP TLR1 TLR10 TLR6 TNFRSF10D TNFRSF14 TNFRSF1B TNFRSF8 TNFSF10 TNFSF14 TNFSF9 TNRC6C TP63 TRIB2 TRIM10 TRIM13 TRIM15 TRIM27 TRIM28 TRIM31 TRIM35 TRIM38 TRIM47 TRIM49 TRIM56 TRIM65 TRIM66 TRPV2 TXLNA UBB UBE2D1 UBE2D3 UBQLN1 ULBP1 USP2 USP7 UTS2B VAV2 VDR VIP WIPF1 XCL1 YWHAE ZBTB16 ZFPM2
Column: aging-12-102746-s005..docx-0-CALR
Caption: After removal of duplicate genes, a combined gene set that included 2103 unique genes (**Supplementary Table 9**)

Genes (395): AAMP ABCA1 ABCG1 ABL1 ACKR3 ACVR1B ADAD1 ADCY1 ADCY8 ADCYAP1R1 ADM2 AGER AGFG1 AGO2 AGTR1 AICDA AKAP10 AKNA AMH ANGPTL1 AP3B1 APLNR APOL1 ARPC2 ATG12 ATG16L1 ATG9A BDNF BGN BMP3 BMP8A BMPR1A BRS3 BST2 BTK C1R C1RL C1S C9 CACTIN CALCB CALCR CALM1 CAMK4 CAPZA2 CARD11 CASP10 CASP7 CASP8 CAV1 CCL11 CCL17 CCL21 CCL26 CCL4 CCNA2 CCR3 CCR8 CD1E CD28 CD3E CD70 CDK9 CDKN1A CEBPB CFB CFLAR CFTR CGB2 CISH CKLF CLEC4A CLEC4C CLEC4D CLEC4E CLEC4M CLEC6A CMTM1 CMTM6 CNPY3 COPS8 CORO2A CREB1 CRH CRHR2 CRIPTO3 CRISP3 CSF1R CSHL1 CTCF CTLA4 CTNNAL1 CX3CR1 CXCL10 CXCL16 CXCL6 CXCL8 CXCR1 CXCR2 DAB2IP DDX3X DEFA5 DEFB127 DUSP4 DYNC2I2 EBI3 EDN2 EDNRB EGLN2 EHMT2 ELF4 ELMO2 ENG ERBB4 ESM1 ESRRB F2RL3 FANCC FCER1G FCGR3A FGF1 FGF16 FGF21 FGF5 FGFR4 FSHR FYN GALP GDF11 GDF6 GH2 GHRHR GMFB GNAI2 GNRHR GP2 GPHB5 GPR33 GRB2 GRP GSK3B GZMB HDGFL3 HIF1AN HLA-B HLA-DOB HLA-DQB1 HLA-DRB5 HMGB3 HRAS HSPA1A HSPA5 HSPD1 HTR3B ICAM1 IFI27 IFIT1 IFIT2 IFIT3 IFIT5 IFITM1 IFITM2 IFITM3 IFNA16 IFNA7 IFNAR2 IFNK IFRD1 IGLL5 IKBKG IL10RA IL11 IL13RA1 IL16 IL17F IL17RC IL1R1 IL20RA IL22 IL23R IL27 IL2RG IL31 IL36G IL38 IL5 IL6R INHA INS IP6K1 IRAK2 IRF7 IRF9 IRS1 ISG15 ITGAV ITGB2 ITGB3 ITPR3 JAG1 JAK3 KIR2DL2 KIR2DL5A KIR2DS4 KIR3DL3 KL KLRC2 KLRG1 LCN2 LEPR LGALS9 LGMN LHB LIFR LILRB3 LRRFIP1 LST1 LTB4R LTBP2 MANF MAP2K3 MAP3K12 MAPK1 MAPK14 MAPK7 MAPKAP1 MAPKAPK3 MASP2 MC4R MFF MFN2 MICA MID2 MIF MMP9 MPL MR1 MRGPRX2 MST1R MTOR MYC NCK1 NCKAP1 NCKAP1L NENF NEU1 NFAT5 NFKB2 NFKBIE NLRP6 NOS2 NOX1 NPFF NPR1 NR1D2 NR1I3 NR2F1 NR4A1 NR6A1 NRG1 NTF3 NUP214 OLFM4 OPRK1 OSGIN1 OTUB2 PACSIN1 PAK4 PCBP2 PDE1B PDGFA PDGFRB PDIA2 PGLYRP2 PGR PIK3AP1 PIK3CD PIK3R1 PLCL1 PLTP PLXNA3 PLXNC1 PMCH POLR1C POLR3A PPBP PPIA PPP2R5D PPP3CC PRKAR2B PRKCA PRLH PRLHR PSMA7 PSMC4 PSMD10 PSMD3 PTCH1 PTEN PTGER2 PTGES PTGES2 PTH2R PTHLH PTK2 PTMA PTPN2 RAB11A RABEP2 RAC1 RAF1 RASGRP1 RBCK1 RCAN1 RELB RGMB RICTOR RIPK3 RLN2 RNASE3 RNF5 ROBO3 RORB RPS6KA5 RXRB SARM1 SCT SDC1 SEBOX SEMA3A SEMA3F SEMA4D SEMA6A SFTPA1 SFTPA2 SFTPD SIGIRR SKP2 SLC25A46 SLIT1 SRPK1 SRPK2 SST SSTR1 STAT1 STAT4 SUGT1 TAP2 TGFB3 TGFBR1 TIE1 TLR4 TMED7 TNFRSF11A TNFRSF17 TNFRSF21 TNFRSF9 TNFSF11 TNFSF15 TNIP3 TOR2A TP73 TRADD TRAF1 TRAIP TREM1 TREM2 TREML1 TREML2 TRIB3 TRIM14 TRIM32 TRIM36 TRIM8 TRPC4AP TSC22D3 TTC6 TXN UBA7 UBD UCHL1 UCN UNC5CL USP4 VEGFA VEGFD VIPR1 WFDC12 XBP1 XCL2 XIAP XRCC5 YWHAB ZAP70 ZBP1
Column: aging-12-102746-s005..docx-0-CANX
Caption: After removal of duplicate genes, a combined gene set that included 2103 unique genes (**Supplementary Table 9**)

Genes (404): ACVR1C ADA2 ADAR ADIPOR1 AGO1 AGO3 AGO4 AGRP AGTR2 AIMP1 AIRE AKIRIN2 ANGPTL2 ANGPTL5 APOBEC3C APOBEC3D APOBEC3G AR ARG1 ARHGEF2 ARRB2 ASCC3 ATG5 BCAR1 BCL10 BDKRB2 BLNK BMP1 BMP4 BMP8B BMPR1B C1QA C1QB C1QC C3 C4B C5AR1 C6 C7 C8A C8B C8G CALCRL CAPRIN1 CAPZA1 CARD6 CARD9 CASP9 CAT CBLC CCL13 CCL18 CCL22 CCL27 CCL4L1 CCR4 CCR9 CD209 CD3G CD4 CD53 CD59 CD5L CD63 CD79A CD81 CDKN1B CDNF CEBPD CGAS CHGA CHID1 CLEC1B CLEC7A CLEC9A CMA1 CMTM2 CMTM7 CNOT4 COLEC12 CRIM1 CSF1 CSF2RA CSPG5 CTSB CTSD CTSK CXCL11 CXCL17 CXCL9 CXCR3 CYSLTR1 DCD DDIT3 DDX60 DEFA1B DEFB1 DHCR24 DICER1 DMBT1 DOCK1 DR1 DUSP16 DUSP7 EDN3 EGF EIF2AK2 ELMOD2 EPOR ERAP2 ERBB3 ESRRG FAM3B FBXO9 FBXW5 FCGR1A FCGR2B FCGR3B FCGRT FCN1 FCN2 FCN3 FFAR2 FGF11 FGF17 FGF22 FGF6 FGFRL1 FGR FIGNL2 FOXO3 FPR1 GAB1 GALR2 GAST GATA6 GBP2 GDF15 GDF7 GHRH GHSR GJA1 GLI1 GMFG GNAI3 GOPC GPER1 GPI GPSM1 GRK5 GSTM1 GUCA2A HACE1 HDAC1 HDAC11 HDAC2 HGF HLA-C HLA-DPA1 HLA-DRA HLA-E HMGB2 HMGN2 HSF1 HSPA1B HSPA6 HTR3C ICOS IDO1 IFI30 IFI6 IFNA17 IFNA2 IFNA8 IFNGR1 IFNL2 IFNW1 IL10RB IL12A IL13RA2 IL17A IL17RD IL18 IL1R2 IL1RN IL20RB IL23A IL27RA IL31RA IL32 IL36RN IL6 IL7R INHBA INPP5D INSL3 IRAK1 IRAK1BP1 IRF1 IRF5 IRGM JAG2 JAK1 KDM1A KIR2DL3 KIR2DS5 KIT KLRC3 KLRK1 KRAS LACRT LCP2 LECT2 LGR4 LIF LTB4R2 LTBP3 LTBR MAP3K4 MAP3K5 MAP3K7 MAPK3 MCHR1 MICB MID1 MKNK1 MLN MOV10 MTNR1A MUC1 MUL1 MX2 MYH9 NAIP NCK2 NCKIPSD NDUFA13 NFATC1 NFKB1 NGF NLRC4 NOTCH1 NOXA1 NPPA NPR3 NR1H2 NR2C1 NR2F2 NR4A2 NRG2 NRP1 NTF4 OPRL1 OSM PADI4 PAK6 PDE12 PDGFB PDGFRL PDK1 PGLYRP3 PGLYRP4 PGRMC2 PHLPP1 PHLPP2 PIAS1 PIAS3 PIAS4 PIK3CG PIK3R2 PKLR PLA2G2A PLD2 PLEC PLG PLPP4 PLXNA4 PLXND1 PNOC POLR1D POLR2L POLR3C POLR3E POLR3GL PRF1 PRKACB PRKCD PRKCG PRKN PRKX PRLR PROK1 PROK2 PSMB8 PSMC5 PSMD11 PSMD4 PTGDR2 PTGER3 PTK2B PTN RAC2 RAET1E RAG1 RARA REG1A RFX5 RFXANK RLN3 RNASE7 RNF135 RNF41 RORC RPS6KA1 RPS6KA2 RUNX3 RUSC1 RXFP3 RXRG S100A10 S100A12 S100A7 S100A8 S100A9 SDC2 SDHAF4 SELENOK SEMA3B SEMA3G SEMA4F SEMA6B SHARPIN SHC2 SIGLEC15 SIKE1 SIRPA SIRPB1 SLC22A3 SLIT2 SMAD3 SMAD4 SMAD6 SMAP2 SMARCA2 SNX27 SOS1 SPI1 SSTR2 STAP2 STAT2 STAT6 STC1 TAB2 TAPBP TG TGFBR2 THEM4 THPO TICAM1 TICAM2 TIPE2 TLR2 TLR7 TLR8 TNFAIP3 TNFRSF10A TNFRSF12A TNFRSF18 TNFRSF25 TNFSF12 TNFSF18 TOLLIP TPST1 TRAF2 TRAF6 TREX1 TRH TRHR TRIM24 TRIM26 TRIM45 TRIM50 TRIM60 TRIM61 TRIM62 TRIM63 TSC1 UBA52 UCN2 USP17L11 VEGFB VENTX VIPR2 VLDLR VNN1 VPS45 WASF2 WASL WNT2B XDH YY1 ZC3H12A ZC3HAV1 ZMYND11
Column: aging-12-102746-s005..docx-0-CD1A
Caption: After removal of duplicate genes, a combined gene set that included 2103 unique genes (**Supplementary Table 9**)

Paper: PMC7041771
